Gene lists read by software from the paper's tables and supplementary files (Rummagene). Names were converted to human gene symbols, whatever the organism studied; row order is not kept.

Genes (1301): AAK1, ABCF2, ABCF3, ABR, ABRAXAS1, ACD, ACIN1, ACLY, ACTB, ACTG1, ACTN4, ACTR2, ACTR3, ADAR, ADAT1, ADIPOR2, ADK, ADO, ADRM1, AFG2A, AFTPH, AGFG2, AGO2, AHCTF1, AHCY, AHDC1, AHNAK, AHSA1, AIMP2, AIP, AKAP1, AKAP11, AKAP13, AKAP8, AKAP8L, AKAP9, AKR1A1, AKT2, ALDH18A1, ALDOA, ALG13, ALG2, ALG3, ALKBH5, AMPD2, ANAPC7, ANK3, ANKHD1, ANKLE2, ANKRD17, ANKRD35, ANKRD50, ANKRD52, ANKRD54, ANKS1A, ANLN, ANXA11, ANXA7, ANXA9, AP1B1, AP3D1, AP4B1, APIP, ARAF, ARAP1, ARF4, ARFGAP1, ARFGAP2, ARFGAP3, ARFGEF3, ARFRP1, ARHGAP12, ARHGAP35, ARID2, ARIH1, ARL6IP4, ARMC1, ARMC6, ARMC8, ARMCX3, ARNT, ASCC3, ASMTL, ASPSCR1, ATAD2, ATF7IP, ATG12, ATG2A, ATG3, ATG4B, ATG7, ATP2A2, ATP2A3, ATP2C1, ATP5MF, ATP6V1A, ATP6V1B2, ATP6V1G1, ATP6V1H, ATPAF1, ATRIP, ATRX, ATXN3, ATXN7L3B, AURKA, AVEN, BABAM2, BAG1, BAG3, BAG5, BANP, BAZ1B, BCAR3, BCAS2, BCAS3, BCCIP, BCL2L12, BID, BIRC6, BLVRA, BOD1L1, BOLA1, BOP1, BPNT1, BPTF, BRAP, BRAT1, BRD8, BRIP1, BTF3, BUB1, BUB1B, BUB3, BZW1, BZW2, C11orf68, C12orf57, C17orf75, C1orf35, C2CD5, C2orf69, C3orf38, C5orf22, C9orf78, CAAP1, CABLES2, CACUL1, CACYBP, CAD, CAMK2G, CAMSAP1, CAMSAP2, CAND1, CAPN1, CAPNS1, CAPZB, CARM1, CASK, CASP2, CASP6, CASP7, CAST, CBL, CBLB, CBX3, CBX5, CC2D1A, CCDC117, CCDC186, CCDC57, CCDC88C, CCDC9, CCDC97, CCM2, CCND1, CCND3, CCT2, CCT3, CCT4, CCT5, CCT7, CCT8, CD320, CDC23, CDC25C, CDC34, CDC37L1, CDC42BPB, CDCA2, CDH1, CDH3, CDK12, CDK2, CDK4, CDK5RAP2, CDKN1B, CDS1, CELSR2, CEP131, CEP170B, CEP44, CEP55, CERT1, CFL1, CHAF1A, CHD4, CHD6, CHD8, CHEK2, CHERP, CHLSN, CHMP1A, CHMP5, CHORDC1, CHRAC1, CHTF18, CHUK, CIP2A, CIRSR, CISD2, CKAP5, CLCC1, CLIC1, CLTA, CLTB, CLTC, CLUH, CMBL, CMTR1, CNBP, CNN2, CNOT12, CNOT4, COG4, COG7, COIL, COMMD5, COMT, COPB1, COPG1, CORO1C, CPNE3, CPSF3, CPSF6, CRABP2, CRACDL, CRKL, CSDE1, CSE1L, CSNK1A1, CSNK2A2, CSTB, CTNNA1, CTPS1, CTSB, CTSD, CTTN, CTTNBP2NL, CUL2, CUX1, CWF19L1, CXorf38, CYB5B, CYFIP1, DARS1, DAXX, DAZAP1, DBNL, DCAF1, DCAF5, DCAF7, DCK, DCTN1, DCTPP1, DCUN1D3, DDA1, DDB2, DDX17, DDX20, DDX24, DDX39A, DDX39B, DDX3X, DDX5, DDX6, DENND4C, DENR, DERA, DFFA, DGCR8, DGKH, DHX32, DHX40, DIAPH1, DICER1, DIDO1, DIP2A, DLGAP4, DLGAP5, DNAAF2, DNAAF5, DNAJA1, DNAJC1, DNAJC7, DNM1L, DNM2, DNMT1, DNMT3A, DNPEP, DNTTIP1, DOC2A, DOCK8, DOK1, DPCD, DPF2, DPM3, DPYSL2, DR1, DSC2, DSN1, DSP, DSTN, DTWD1, DTYMK, DUS2, DUT, DYNC1H1, DYNLT3, ECHS1, EDC3, EDC4, EEF1A2, EEF1G, EEF2, EEFSEC, EEIG1, EEIG2, EFHD1, EHBP1, EIF2AK1, EIF2B3, EIF2B4, EIF2B5, EIF3B, EIF3D, EIF3F, EIF3G, EIF3K, EIF3L, EIF3M, EIF4A1, EIF4E, EIF4EBP1, EIF4EBP2, EIF4G1, ELAC2, ELAVL1, ELOC, ELP2, ELP4, ELP6, EMG1, EML5, ENOSF1, EPHX4, EPPK1, EPRS1, EPS15, EPS8L1, EPS8L2, ERAL1, ERCC6L, ERF, ERMP1, ERO1A, ESPN, ESRP1, ESRP2, ESS2, ETF1, EXOC1, EXOC5, EXOSC3, FAM120A, FAM120B, FAM91A1, FANCD2, FANCI, FARP2, FARSA, FASN, FBL, FDFT1, FEN1, FKBP15, FLAD1, FLCN, FLII, FLNA, FLNB, FLYWCH2, FMR1, FNBP4, FOXK1, FTSJ3, FUBP3, FXR1, FXR2, G6PD, GABPB1, GAK, GALK1, GALNS, GAPDH, GAPVD1, GART, GATA3, GBF1, GCLC, GCN1, GCNA, GDI2, GDPD3, GEMIN5, GEMIN6, GEMIN8, GET4, GFPT1, GFRA1, GGA2, GIGYF1, GLCCI1, GLO1, GLOD4, GLRX3, GLTP, GMEB2, GMFB, GMPPA, GMPR2, GMPS, GNAI2, GNB2, GNL3, GNL3L, GNPNAT1, GOLGA2, GOLGA3, GOLGA4, GOLPH3, GOPC, GORASP2, GPC2, GPD2, GPHN, GPR4, GPRC5A, GPSM2, GRB2, GREB1, GSK3B, GSPT1, GSTM3, GSTO1, GTF2I, GTF3C2, GTF3C3, HAT1, HCFC1, HDAC1, HDGF, HDGFL2, HEATR5A, HEATR5B, HEATR6, HECTD1, HELLS, HENMT1, HERC1, HERC4, HK1, HLTF, HMCES, HMGCS1, HMMR, HMOX2, HNRNPC, HNRNPF, HNRNPH1, HNRNPK, HNRNPL, HNRNPU, HOOK1, HP, HPRT1, HSD17B10, HSDL1, HSP90AA1, HSP90AB1, HSPA4, HSPA8, HSPB8, HSPD1, HSPH1, HTATSF1, HTT, HUWE1, IARS1, IDH1, IDH2, IFRD1, IFT22, IFT27, IKBKE, IKBKG, ILK, IMPDH2, INF2, INO80, INPP4B, INTS1, INTS10, INTS3, IPO4, IPO5, IQGAP1, IRAK1, IREB2, IRF2BP1, IRF2BP2, IRF2BPL, IRGQ, IRS1, ISG15, IST1, ITGB4, ITPKB, ITPRID2, IVNS1ABP, JADE3, JAK1, JAK2, JOSD1, JUP, KCTD3, KCTD5, KDM2A, KDM3B, KEAP1, KHNYN, KHSRP, KIAA1671, KIF11, KIF1A, KIF1C, KIF20B, KIF23, KIF4A, KIF5B, KIFC1, KIN, KLC2, KLHL22, KNL1, KNOP1, KPNA2, KPNA4, KPNA6, LAMB2, LAMTOR5, LANCL2, LAP3, LARP1, LARP4, LARP4B, LARS1, LAS1L, LDAF1, LENG8, LENG9, LGALS1, LIG1, LIMA1, LIMD1, LLGL1, LLGL2, LPCAT1, LPP, LRBA, LRPPRC, LRRC41, LRRC47, LRRFIP1, LRSAM1, LSM12, LSM14A, LSM14B, LTN1, LUC7L2, LURAP1L, MACF1, MACROD1, MAP2K2, MAP2K3, MAP2K7, MAP3K4, MAP3K6, MAP4, MAP4K3, MAP7D1, MAPK1, MAPK15, MAPK8, MAPKAPK2, MAPRE3, MARCKSL1, MARK3, MAS1L, MASTL, MAT2A, MATR3, MAZ, MBD2, MBD3, MBD4, MCCC2, MCF2L, MCM3, MCM3AP, MCM5, MCM6, MCM7, MCMBP, MCTS1, MDN1, MED14, MED17, MED19, MEPCE, METTL16, MGME1, MGMT, MGST1, MID1IP1, MIDEAS, MIS18A, MKI67, MKLN1, MLH1, MLKL, MLPH, MMADHC, MMS19, MORC3, MORF4L2, MPG, MRM3, MROH1, MRPS21, MSH2, MSH3, MSH6, MSRB2, MTCL2, MTHFD1, MTHFD1L, MTMR12, MTMR14, MTPN, MTSS2, MUC5AC, MVD, MVK, MYBBP1A, MYH14, MYH9, MYL6, MYOF, NAA10, NAA15, NAA25, NAA35, NAB2, NABP2, NACC1, NAMPT, NAPA, NASP, NBR1, NCAPD2, NCAPD3, NCAPG, NCAPH, NCBP1, NCDN, NCOA3, NCOR2, NDRG3, NDUFB9, NECAB1, NEK7, NELFA, NEMP1, NFKB1, NFKBIL1, NFX1, NHERF1, NHP2, NHSL3, NIBAN2, NKIRAS2, NMD3, NME3, NOC2L, NOL3, NOL6, NONO, NOP16, NOP56, NOP58, NOSIP, NOTCH2, NOTCH3, NPEPL1, NR2C2AP, NR2F2, NRDC, NSA2, NSF, NSUN2, NT5C2, NT5DC1, NTPCR, NUBP1, NUBP2, NUDCD1, NUDT9, NUMA1, NUMB, NUP153, NUP155, NUP160, NUP188, NUP35, NUP50, NUP62, NUP88, NUP93, OGA, OGFOD2, OGFR, ORC5, OSBPL11, OSBPL7, OTUB1, OTUD6B, OTULIN, OVCA2, OXR1, PA2G4, PABPC4, PACSIN3, PAK4, PANK4, PAPOLA, PAPSS1, PAPSS2, PARD6B, PARG, PARK7, PARN, PAWR, PAXX, PBK, PCBP1, PCBP2, PCID2, PCLAF, PCM1, PCMT1, PCYT1A, PDCD11, PDCD4, PDCD6IP, PDCL, PDE4DIP, PDS5A, PEBP1, PES1, PEX1, PEX11B, PEX19, PFAS, PFKL, PFKM, PFKP, PFN1, PGM3, PGP, PHACTR4, PHAX, PHETA1, PHF8, PHGDH, PHIP, PHKG2, PI4KA, PI4KB, PIGH, PIK3R4, PINX1, PITHD1, PKM, PKN2, PLCG1, PLEC, PLEKHM2, PLIN3, PLK1, PLOD2, PLPP6, PMS1, PMS2, PNKP, PNPLA6, PNPO, POLA1, POLDIP3, POLI, POLR1E, POLR2B, POP1, PPA1, PPM1E, PPM1G, PPP1R12B, PPP1R3D, PPP2R1A, PPP2R5C, PPP2R5D, PPP4R2, PPP6R3, PRAF2, PRAG1, PRDX1, PRDX3, PRDX4, PRDX5, PRDX6, PREP, PREX1, PRKCD, PRKD2, PRKDC, PRKRA, PRMT1, PRMT2IP, PRMT3, PRMT5, PRPF18, PRPF38B, PRPF6, PRPS1, PRPSAP1, PRPSAP2, PRR14L, PRRC2B, PRRC2C, PSMB2, PSMC2, PSMC4, PSMC5, PSMC6, PSMD12, PSMD13, PSMD14, PSMD6, PSMD9, PSME1, PSME2, PSME3, PSME3IP1, PSMG1, PTGES3, PTPA, PTPN1, PTPN11, PTRH2, PURB, PUS1, PUS7, PXN, PYCR1, PYCR2, PYCR3, PYGB, QTRT2, RAB10, RAB21, RABEP2, RABGAP1, RABGGTA, RABL6, RACK1, RAD50, RAD54B, RAE1, RAF1, RAI1, RANBP3, RANGAP1, RAPGEF1, RASAL1, RB1, RBBP7, RBM6, RCC1, RCC2, RECQL, RECQL4, REEP5, REL, RELA, RFC1, RFC2, RHPN2, RICTOR, RIF1, RIMOC1, RIOK3, RIPK1, RIPK2, RLIG1, RMI1, RNASEH2B, RNF113A, RNF181, RNF213, RNF7, RNH1, RNPC3, RNPEP, ROCK1, ROCK2, RPL10, RPL11, RPL12, RPL14, RPL18, RPL18A, RPL23, RPL24, RPL27A, RPL28, RPL3, RPL30, RPL32, RPL34, RPL36, RPL37, RPL4, RPL7, RPLP1, RPP30, RPS11, RPS12, RPS16, RPS17, RPS2, RPS20, RPS21, RPS23, RPS28, RPS3, RPS3A, RPS4X, RPS5, RPS6, RPS6KA1, RPS6KA4, RPS6KB1, RPS6KB2, RPS8, RRBP1, RRM1, RRP12, RRP1B, RRS1, RSBN1, RSF1, RSL1D1, RSRC2, RTF2, RTN3, RTN4, RTRAF, RUFY1, S100A10, S100A11, S100A14, S100A16, SAAL1, SAC3D1, SAE1, SAFB2, SAMHD1, SAP30BP, SAPCD2, SART1, SART3, SCAF11, SCRIB, SCRN1, SEC13, SEC16A, SEC22A, SEC23B, SEC23IP, SEC61B, SEC63, SEPHS2, SERBP1, SERPINH1, SETD2, SETX, SF3A3, SF3B1, SF3B3, SF3B5, SFN, SGO1, SGTA, SH3GL1, SH3GLB2, SHROOM2, SHTN1, SIKE1, SIN3A, SIRT1, SKA3, SKIC2, SKP1, SLAIN2, SLC19A1, SLC37A1, SLC39A6, SLC4A1AP, SLC7A2, SLC9A1, SLK, SMARCA4, SMC2, SMCHD1, SMG8, SMPD4, SMURF2, SMYD5, SNAPIN, SNRNP200, SNRPD2, SNRPF, SNX1, SNX24, SNX6, SON, SORBS3, SORT1, SPAG5, SPAG7, SPART, SPAST, SPATS2L, SPC24, SPECC1, SPG11, SPINT1, SPINT2, SPOUT1, SPTLC1, SPTLC2, SPTSSB, SQSTM1, SRGAP2, SRP68, SRP9, SRPK1, SRPRB, SRR, SRRM2, SRRT, SRSF1, SRSF9, SSB, SSH3, STAT1, STAT2, STAU1, STIM2, STIP1, STK10, STK24, STK39, STRAP, STRBP, STRN4, STUB1, STXBP1, STXBP4, SUGP2, SUN1, SUPT5H, SURF2, SURF6, SVBP, SVIL, SYTL2, TACC3, TACSTD2, TAF10, TAGLN2, TANC1, TBC1D15, TBC1D2, TBC1D24, TBC1D2B, TBC1D30, TBC1D4, TBC1D9B, TBCC, TBCE, TBX2, TCEAL4, TCF25, TCP1, TDP2, TELO2, TES, TFAP2C, THBS4, THOC1, THOC3, THOC7, THUMPD1, THUMPD3, TIGAR, TIMELESS, TIPRL, TK1, TLN1, TMOD3, TMPO, TNK2, TNPO3, TNRC6A, TNRC6B, TOLLIP, TOP1, TOP2B, TP53BP1, TPM3, TPM4, TPP2, TPRN, TPX2, TRAF2, TRAF3IP2, TRAFD1, TRAPPC10, TRAPPC4, TRAPPC8, TRIM16, TRIM25, TRIM33, TRIM37, TRIM47, TRIO, TRIP13, TRIP4, TRIP6, TRIR, TRMT1L, TRMT2A, TRNT1, TRPM7, TRPS1, TSC22D2, TSEN15, TSEN54, TSLIG3A, TSN, TSPYL1, TSPYL5, TSR2, TSTD2, TTC1, TTC39A, TTC39B, TTC4, TTF2, TTK, TUBA1C, TUBA4A, TUBB6, TUBD1, TUBGCP3, TUBGCP5, TUFM, TXLNA, TXLNG, TXN, U2SURP, UACA, UBA3, UBA52, UBA6, UBAP2, UBE2I, UBE2L3, UBE2M, UBE2N, UBE2O, UBE2R2, UBE2Z, UBE4B, UBFD1, UBQLN4, UBR4, UBR5, UBR7, UBTF, UBXN4, UGDH, ULK1, UNC45A, UPF3A, UQCRC2, UQCRH, USO1, USP10, USP14, USP15, USP32, USP37, USP47, USP48, USP7, USP8, UTP20, UTP6, VASP, VBP1, VDAC2, VDAC3, VEZT, VPS18, VPS28, VPS41, VPS51, VPS53, WAC, WDR1, WDR18, WDR33, WDR43, WDR45B, WDR88, WDR91, WIPI2, WWC1, XPO1, XPO5, XPOT, XRCC3, YTHDC2, YTHDF2, YWHAQ, YWHAZ, ZBTB10, ZBTB2, ZC3H11A, ZC3HC1, ZCCHC8, ZFPL1, ZFYVE21, ZGPAT, ZMYM2, ZNF185, ZNF217, ZNF326, ZNF609, ZNF618, ZNF638, ZNF644, ZNF687, ZNF740, ZNF823, ZNF846, ZNHIT2, ZNRD2, ZW10, ZZEF1
Column: 41467_2023_39268_MOESM11_ESM.xlsx-CL1_Competitive_ABPP-Gene_names
Caption: 10% of the cysteines were on newly profiled proteins (Fig. 9b and Supplementary Data **8**)  Supplementary Data 8

Paper: PMC10272157 (part 4 of 4)
